Paper: PMC10120674
Gene lists read by software from the paper's tables and supplementary files (Rummagene). Names were converted to human gene symbols, whatever the organism studied; row order is not kept.

Column: media-2.xlsx-single_exons_465_suppfile-gene
Caption: interference from other functional elements nearby and used for further analysis (provided as a **supplemental file**)
Genes (456): CYB5B, PARD3B, BIRC5, MIPOL1, NRF1, TMEM236, CSTF2T, ZNF676, FOXO3, SETBP1, KIF3C, PRR5L, TRDN, MOB3B, SNX29, LRRC8A, TAFA2, BMPER, IRS1, LINGO2, MME, KCNMB4, LRRC4C, COMMD2, CCDC8, EGLN1, CRK, IER5, ZNF506, ZNF35, LIN7A, HS3ST4, CAV2, RASSF10, ZNF682, TMEM267, BOD1L2, SH3BP4, ZNF599, TESPA1, SYK, TGFBR3, ZHX2, CLEC14A, CDC42EP4, HMGA2, PPM1D, RTN4RL1, TRIM58, SOX1, CSGALNACT2, RPEL1, PCDHA1, KITLG, KDM5A, ZNF112, ZNF888, PRKCE, TNFRSF11A, GLT1D1, SIAH3, OR7A5, RHOB, CDC14A, PDE1C, CCSER2, TBC1D22A, FAT4, WFS1, GJA3, ZNF484, KLF9, RNF103, GJA1, SERTM1, DNM3, FFAR2, ASXL2, CPPED1, NR4A3, OLIG1, SGCZ, AKAP9, ATRNL1, MC2R, KCNB2, UVRAG, PALM2AKAP2, FAM124A, APLF, ZNF251, WWTR1, ABCD2, ZPLD1, TRPM3, KIF2B, FAM110B, PCDH17, CNTN1, NOX4, KPRP, CCDC171, PARM1, ADRB2, DCHS2, KLHDC7A, IPCEF1, SOWAHB, MTPN, CCDC89, SHANK2, HOMER1, ENPP6, CELSR1, GLRA3, COG6, GLP2R, FRAT2, ZNF721, PATJ, LRRN2, ZNF43, CCSER1, USP6NL, FJX1, NXPH2, DACH1, FSTL5, SCARA5, ZBTB43, RAP2A, ANKS4B, UST, CXXC4, POPDC1, MUC7, ESRRG, GFOD1, ZNF566, ZNF841, ADRB1, PCARE, CHST11, NSD1, FPR3, THBD, OR51E2, ZNF254, PPP2R2C, EPSTI1, KCNS3, ARHGAP23, NEGR1, DRD5, PCDH10, ANK3, PAPOLB, TAB2, TRIM4, FANCF, TLR6, AKAP7, FNDC10, RNF150, MEI4, RALGAPA2, MVB12B, ENDOD1, RCHY1, UBE2G1, CYREN, ARHGAP35, MAP10, TCF20, TMEM132C, LRRN3, MAFB, PLCB1, MN1, RBM24, ZNF425, ZHX3, FBXO45, CBLB, FGF12, NCS1, THAP12, GOLPH3L, ATXN7L3B, RAB31, SFXN5, GABRB2, ZNF100, YTHDF3, KCNA5, HTR1B, STK35, PRUNE2, ERI1, GIN1, CEP135, OR51E1, TRAM1L1, TMEM167A, TRIM44, AFG2A, ARSJ, HS3ST3A1, MAGEL2, PPP1CB, ADAM20, FBLIM1, PCDH9, FAM43B, CNTNAP2, KIAA0825, KCNK2, NTNG1, CRCP, BMF, MPZL1, PLPPR5, HRH1, SFMBT2, ZNF660, LRRC20, BEST3, PDSS2, SLC35D4, ZNF532, ZNF215, CRPPA, GPR37, MGAT1, EDIL3, UNC13C, OTUD1, SPAST, GNG4, C3orf70, ZNF253, DCAF4L2, ARID2, RAB11FIP1, RPP25, ZNF71, LRCH1, PSAPL1, ANKRD13C, CDC50B, SH3RF3, CAB39L, MFAP3L, NRROS, TUSC1, KDM4E, RGMB, SEC22A, IER5L, TOLLIP, TNKS, ASH1L, TMED3, CAVIN2, FIBIN, CCDC93, INSYN1, PTGFR, DNAAF11, HTR1A, FRAT1, ZCCHC24, NFATC2, ZNF891, HAPSTR1, SATB2, ADAM29, PABPC3, LRRTM3, FTO, BAALC, RAB27A, GABRB3, FZD1, CHSY3, ZNF729, CDC14B, C3orf80, NR1D2, FGD5, MCM9, ADCY9, PURA, KCNF1, YPEL2, FAM167A, LCLAT1, ZNF316, ALPK2, TSSK1B, STX11, TSPAN3, CTSS, EVI5, MAN1A2, KCNJ3, FEM1A, KLF13, CTNNBIP1, GSG1L, TKTL2, WDR72, LPAR5, BCL2, HNRNPF, SNX18, YES1, HTR5A, PDE3A, ZNF93, CCDC14, MFHAS1, ADRA2A, UBE2QL1, ANTXR1, ZNF37A, C16orf82, GABRG1, CPEB3, SDK2, ZNF536, NALF1, ZNF429, PPP1R3B, GCNT4, SUPT3H, FNDC3B, SAXO2, ANKRD29, TIGD2, SPIN1, CX3CR1, SNTG1, SRGAP1, HTR1D, SHROOM3, TSHZ1, RBMXL2, STK10, LRRC10, GREM2, FOXK2, RXFP3, CD2AP, PRKN, L2HGDH, ADAMTS2, ZNF728, NHLRC1, LBH, SMAD7, KIF4B, TLR5, SOBP, GPRIN3, RAB11FIP2, YWHAG, ZNF233, PRMT6, ZNF345, LINGO1, CD38, SP4, BMP2, SACK1B, GNRHR, CD44, SHISA9, CDC42EP3, IRS2, EPOP, ATE1, PPM1H, RAD18, CCDC3, LMO3, PARD6B, RSU1, CCDC185, RNF180, HDGFL1, MCPH1, FLYWCH1, SLC36A4, MAGI2, SPATA18, ANK2, DLEU7, PCDHB4, UTRN, MTUS1, SRCIN1, ADAMTS12, NTRK2, PRR23C, KLHL9, MAP2K4, ZNF407, OLIG3, DGKB, TCAIM, ZCCHC3, CSNK1A1L, UTP3, KIAA0040, MB21D2, TSHZ3, KCNA6, DDI1, TGIF2, RNF8, TBX15, FOXQ1, ATP2B1, XKR6, RGS6, XKR9, WDR7, ZNF146, CCDC184, CNST, CTAGE15, TRIM38, TNFSF4, ADAMTS6, RPRD1B, PFKFB3, STN1, PECAM1, FAM78A, TET3, KCND2, SPSB1, ZNF667, POMGNT2, LRRN1, ZNF235, MKX, PCDH7, GNG7, PARD3, CHSY1, ASPH, RSAD2, GPR141, KBTBD7
